Paper: PMC9673943
Source: Rummagene, which extracts columns of genes from supplementary tables. Genes are given as human symbols even where the study used another organism, and not in the table's order.

Column: KMAB_14_2143009.nxml--Unnamed_1
Caption: rate higher than 10% and 8 antibodies with an immunogenicity rate lower than 10% (**Table 1**)  Comparison of clinical ADA rates and experimental in vivo immunogenicity of 13 selected human IgG1 clinical mAbs. Table 1 lists the 13 clinical mAbs with reported clinical ADA rates and experimental in vivo immunogenicity (Incidence; IGF) observed in hIgG1 transgenic (TG) and wild-type (WT) mice. In addition, the target, format, and highest V gene identity to the closest VH and VL gene of the transgene or germline is indicated in percentTargetCD52PCSK-9PD-L1CD125VEGFACD30EGFRCD38SLAMF7TNF-aCTLA-4Integrin α4β7
Genes (10): TNFRSF8 CD274 EGFR IL5RA CTLA4 SLAMF7 VEGFA CD38 TNF CD52
